Paper: PMC2605459
Source: Rummagene, which extracts columns of genes from supplementary tables. Genes are given as human symbols even where the study used another organism, and not in the table's order.

Column: 1476-4598-7-87.nxml--Gene
Caption: and HMGA2. According to the microarray results, RPS4Y1 and CCL20 are highly expressed in A**5**  Genes that were highly affected by the knock-down of ALDH1A1 and ALDH3A1 in A549 lung cancer cell lineCCL20 (MIP-3α)GPR37DDX3YID4HMGA2GPC6RPS4Y1EIF1AY
Genes (9): CLDN2, CNTNAP2, FN1, NAMPT, PAK3, PPARG, SULT1C2, TGFBR1, VTN

Column: 1476-4598-7-87.nxml--Gene_1
Genes (10): ASRGL1, CXXC5, EHF, FST, IL11, OR51E2, RAB20, RSPO3, TFEC, TM4SF4

Column: 1476-4598-7-87.nxml--Gene_2
Genes (6): ANXA8, BAAT, CFH, FADS2, GATM, HMOX1

Column: 1476-4598-7-87.nxml--Gene_Symbol
Genes (14): ALDH18A1, ALDH1A1, ALDH1A2, ALDH1A3, ALDH1L1, ALDH2, ALDH3A1, ALDH3B1, ALDH3B2, ALDH4A1, ALDH5A1, ALDH6A1, ALDH7A1, ALDH9A1

Column: 1476-4598-7-87.nxml--Symbol_of_Gene
Genes (7): DDX3Y, EIF1AY, GPC6, GPR37, HMGA2, ID4, RPS4Y1
